Paper: PMC8354775
Gene lists read by software from the paper's tables and supplementary files (Rummagene). Names were converted to human gene symbols, whatever the organism studied; row order is not kept.

Column: ijgm-14-4219.nxml--Predictor
Caption: univariable Cox regression analysis, nineteen EMT hallmark genes were identified as the prognosis-associated genes (**Table 1**)  The Results of Univariable and Least Absolute Shrinkage and Selection Operator Cox AnalysisβBASP1CAP2DKK1FAPFSTL3IL6INHBAITGA5NT5EPCOLCE2PLOD2PTX3SERPINE1SERPINH1SFRP1TGFBITGFBR3TNFRSF12AVEGFC
Genes (19): BASP1 CAP2 DKK1 FAP FSTL3 IL6 INHBA ITGA5 NT5E PCOLCE2 PLOD2 PTX3 SERPINE1 SERPINH1 SFRP1 TGFBI TGFBR3 TNFRSF12A VEGFC
